Paper: PMC12645529
Gene lists read by software from the paper's tables and supplementary files (Rummagene). Names were converted to human gene symbols, whatever the organism studied; row order is not kept.

Column: TJP-603-7305.nxml-Table_1-Gene
Genes (15): ACE ACE2 ACTB CAT GPX1 GSR HMOX1 NFE2L2 NOX4 NOX5 NQO1 SOD1 SOD2 TBP XDH

Column: TJP-603-7305.nxml-Table_2-Protein_of_interest
Genes (6): ACE ACE2 NOX4 NOX5 NQO1 XDH

Column: TJP-603-7305.nxml-Table_3-Target
Genes (12): ACE ACE2 CAT GPX1 GSR HMOX1 NOX4 NOX5 NQO1 SOD1 SOD2 XDH
